Paper: PMC8803725
Gene lists read by software from the paper's tables and supplementary files (Rummagene). Names were converted to human gene symbols, whatever the organism studied; row order is not kept.

Column: 11626_2021_Article_637.nxml--Gene
Caption: in the coding sequence of the PTEN gene (Fig. 1A). In addition, c.1026 + **3**  Other genetic mutations detected by next-generation sequencing expected to be involved in this pathologyMTHFRSAA1BRCA2MSH6HEXBHYDINMLH1TSC2
Genes (8): TSC2, HEXB, SAA1, MSH6, HYDIN, MTHFR, BRCA2, MLH1
